Paper: PMC3566713
Gene lists read by software from the paper's tables and supplementary files (Rummagene). Names were converted to human gene symbols, whatever the organism studied; row order is not kept.

Column: tp2012130x6.xls-Sheet1-Supplemental_Table_2_List_of_differentially_methylated_ERRBS_and_expressed_genes_encoding_synaptic_proteins
Caption: Click here for additional data file
Genes (18): SMO, ADAM11, BSN, GABBR2, CAMK1D, PTPRF, DNM1, NRXN1, PRKCH, DOCK1, FGFR1, BMP7, GRIK4, EFNA1, APP, SLIT3, PRKCA, SV2B
